Source: Rummagene, which extracts columns of genes from supplementary tables. Genes are given as human symbols even where the study used another organism, and not in the table's order.

Genes (20): FCRL5 ZNF276 TERT CAB39L NCLN DLGAP1 UNCX TNS1 SCEL TNFRSF8 TNFRSF6B HLA-C MACROH2A2 CDC42BPA CNTLN HS3ST4 ARHGEF7 FABP7 MYH11 HSPA12A
Column: 10522_2025_10296_MOESM1_ESM.docx-0-Gene

Paper: PMC12317886
